Paper: PMC5295610
Source: Rummagene, which extracts columns of genes from supplementary tables. Genes are given as human symbols even where the study used another organism, and not in the table's order.

Column: 663TableS5.xlsx-Sheet1-Unnamed_9
Caption: Click here for additional data file
Genes (8): IGSF9, F11R, FCRL6, CD244, CFAP45, ARHGAP30, USP21, NECTIN4
